Gene lists read by software from the paper's tables and supplementary files (Rummagene). Names were converted to human gene symbols, whatever the organism studied; row order is not kept.

Genes (256): ABCA12, ABCA4, ACAD10, ACOT6, ACTR3C, ADCY1, AHNAK2, AKAP9, ALG13, AMPD2, ANKS1B, ANLN, AOC2, ARGLU1, ARHGAP26, ARHGAP32, ARID2, ARID3B, ATP13A3, ATR, ATRNL1, BARD1, BAZ2A, BCL6, BICRAL, BRD4, CACNA1E, CACNA1S, CACNB1, CADM1, CALHM1, CARD11, CASR, CCDC170, CCDC171, CCDC40, CD151, CD300LG, CEP350, CEP68, CFAP65, CKAP5, CLIP1, CLSPN, CNGB1, CNOT9, COPS6, CTC1, CTCFL, CYP2A13, CYREN, DAB2IP, DDX39A, DHRS11, DHX38, DICER1, DLEC1, DLGAP4, DLX1, DMAP1, DNAH3, DNAH5, DNAJC16, DNHD1, DNMT3A, DOK3, DTNB, DUOX1, EIF2B2, ENG, EPB41L1, EPHA4, EPS8L3, ERBB4, ERFE, EXOSC4, EXOSC9, FAH, FAIM2, FAM184B, FANK1, FAXC, FBN3, FGD1, FGD4, FLNA, FNIP1, FOXD3, GARRE1, GBF1, GHDC, GLB1L3, GLT1D1, GON4L, GPR179, GRM4, GTF2I, GTSF1, GYPB, HECTD4, HNF1B, HRAS, HSPA12A, IBSP, IFT122, IL36B, IRS4, JADE3, JARID2, KCNJ13, KDM4E, KHDRBS2, KIF3C, KLHL33, KMT2B, KPNA7, KRT7, KY, LACTB2, LCN12, LIFR, LOXHD1, LOXL4, LRAT, LRBA, LRFN2, LRRC15, LRRC45, MAD2L1BP, MAGEA8, MAP1A, MAP3K3, MAVS, MBD3L4, MBD3L5, MDN1, MED23, MED25, MEIOSIN, METTL22, MFSD6, MICOS13, MIIP, MINDY1, MOS, MOSPD3, MSTN, MYH15, MYL4, NDUFA11, NFIX, NIT2, NOC3L, NOS1AP, NPIPB6, NR1H4, NSD3, NXF3, NYX, OR10G9, OR2L3, OR5L1, OR6T1, OSR2, OTOG, OXSR1, PAPPA2, PAX3, PCDH11X, PCDHB8, PCDHGC3, PCF11, PKD1L3, PKP4, PLCG1, PMM1, PPP1R14A, PRDM11, PRDM16, PRPS1L1, PRX, PSEN1, PTCHD1, PTF1A, PTPRM, RAI14, RBAK, RELN, RIPOR1, ROCK2, RPAIN, RPS6KA2, RPSA, RSAD1, RTN3, S100B, SALL4, SASH1, SCARF2, SCGB1A1, SCN5A, SEMA6A, SEMA6D, SEPTIN8, SERTAD4, SHROOM2, SLC12A7, SLC25A53, SLC2A1, SLC39A10, SLF1, SLITRK2, SMG6, SMG9, SORBS2, SORL1, SPAG8, SPRY4, SRPRA, SRRT, ST3GAL1, SYN1, SYNE1, SYNRG, TARM1, TAS1R3, TAS2R46, TBXT, TCF20, TENM1, TF, TMEM120B, TMEM74B, TPM3, TPO, TRPV1, TSPYL1, UGT1A6, UGT2B11, UNC5A, UPK2, VCP, VPS35L, WAS, WDFY4, XPO6, ZMIZ1, ZNF28, ZNF343, ZNF500, ZNF550, ZNF577, ZNF676, ZNF707, ZNF862, ZSWIM8
Column: 41598_2023_46466_MOESM2_ESM.xlsx-P01-Gene_refGene
Caption: the median was 260 (SNV: 184, INDEL: 6; Fig. 1A, Supplementary Tables S1 and **S2**)  Supplementary Information 2

Genes (100): ACTN3, ADAMTSL1, ADAMTSL2, AGT, ANAPC7, ARHGAP44, ARHGEF15, BTN2A2, BUD31, C16orf96, C1GALT1C1L, CAV1, CCDC146, CD1A, CDH26, CEP192, CIT, CRISPLD2, CSMD2, CTDP1, CYP4F11, DDX17, DGCR8, DLD, DNAH10, EARS2, ELFN1, ESPL1, FAM117B, FBXL19, FSD2, GPR139, GRK1, HECW1, HOXB8, HRCT1, HSPG2, INTS1, IRS4, ITGA7, JCAD, KAT8, KDF1, KIF26A, KIF6, KLF4, KMT2A, KPNA3, LENG8, LGR5, LSR, MAGEC1, MAMDC4, MAST4, MKI67, MUC16, MYO18B, NEB, NEXN, NLGN1, NLRP5, NRAS, OBSCN, OPA1, OR4C46, OR5AP2, PALB2, PAPPA2, PARD3B, PDE1C, PDE3B, PGC, PITRM1, PKD1L2, PKIB, PPP1R3A, PRICKLE4, RAPGEF1, RBMXL1, REPS2, RIMS2, RUVBL2, SEPTIN14, SEPTIN9, SLC17A5, SLC35A4, SLC35G6, SMPD3, SPHKAP, SYK, TAF1C, TAS2R46, TEKT2, THSD7B, TTN, TUBA1B, UBA6, UBE2S, URB2, ZNF141
Column: 41598_2023_46466_MOESM2_ESM.xlsx-P02-Gene_refGene
Caption: the median was 260 (SNV: 184, INDEL: 6; Fig. 1A, Supplementary Tables S1 and **S2**)  Supplementary Information 2

Genes (44): AKAP9, ARHGAP36, ATP2A3, BCL2L10, COL5A3, CYP2A13, DCP1B, FHL3, FOXD4L1, GPR158, HERC2, HINFP, IL31, IQGAP2, IWS1, JAGN1, LOXL1, MAST4, MGRN1, MUC5B, MYH4, NAPRT, NPC1L1, NSUN5, PPFIA4, PRKD1, PSMD1, PTCD3, RRAS2, RYR2, SAR1A, SEZ6L, SLC25A14, TAAR9, TBC1D26, TP53I13, TPGS1, TUBA3E, TUBGCP6, UGT2B11, USP17L17, UTRN, YTHDC2, ZNF208
Column: 41598_2023_46466_MOESM2_ESM.xlsx-P03-Gene_refGene
Caption: the median was 260 (SNV: 184, INDEL: 6; Fig. 1A, Supplementary Tables S1 and **S2**)  Supplementary Information 2

Genes (58): ABHD17A, AGAP3, AGXT, AKR1C1, AOPEP, ASRGL1, ATP2B2, ATP2C1, CALB1, CNTN2, CT47B1, FLG2, FLNB, FRMPD4, GAS7, GLP2R, GP6, GPC2, GPI, GTPBP8, IDUA, IFI16, ITGA2, ITGA8, KCNC3, KDM4D, KRTAP9-4, LATS1, LIPT1, LSM1, NFX1, OR8B12, PAGE2B, PAX8, PCDHB2, PCDHGA4, PDE6A, PGAP4, PPL, PRKD1, RAI1, RBL1, SALL1, SELE, SLC35G5, SLC7A6OS, SSTR5, TAS2R30, TIAM2, TNRC6B, TPTE2, TUBA1B, UNC79, UNKL, WBP1, ZNF208, ZNF28, ZNF664
Column: 41598_2023_46466_MOESM2_ESM.xlsx-P04-Gene_refGene
Caption: the median was 260 (SNV: 184, INDEL: 6; Fig. 1A, Supplementary Tables S1 and **S2**)  Supplementary Information 2

Genes (243): ABCA12, ABCD1, ABR, ACKR4, ACR, ADAM17, ADAMTS10, ADCY5, ADGRB1, ADH7, ADRB2, AGO1, AHNAK, AKAP6, ALDOA, ALDOC, ALS2, ANKRD36C, AP5Z1, ARHGEF19, ASTN1, ASTN2, ATN1, B3GNT9, BAZ2A, BCLAF1, BCO1, BCORL1, BEAN1, BICD2, BMPR2, BRPF1, C20orf173, C2CD3, C3AR1, C6orf52, CA13, CALHM1, CASTOR1, CBS, CC2D1B, CCM2, CD44, CDC42BPG, CEACAM1, CENPF, CEP128, CHI3L1, CLCN3, CLEC17A, CNN2, CNOT12, CNTNAP1, CPB1, CSAD, CSPG4, CTC1, CXXC1, DAGLB, DCHS1, DDX11, DIRAS2, DLEC1, DLGAP4, DMRT3, DMTN, DNAJC30, DNAJC9, DNHD1, DOCK5, DOK1, DPYSL3, DST, EBLN1, ECE1, ECE2, EHBP1L1, EIF3F, ELF1, ELFN1, EMC7, EMILIN2, ENOX2, EPHA1, EPPK1, EXOC3L1, EXOSC9, FAM13C, FAM178B, FAM50A, FANK1, FCHSD1, FIBP, FILIP1, FLG, FLG2, FLNC, FOXRED2, FRMPD3, FTO, GCKR, GCN1, GJD3, GPR75, GREB1, GRIN1, GYG2, H3C12, HERC2, HHLA1, HIP1R, HK3, HMCN2, HOXA3, HOXD1, HS3ST1, HSPA12A, HSPA12B, HSPA6, IFNA14, IL24, ITIH6, KCNH1, KCNJ11, KCNJ14, KCNMA1, KDM3B, KIRREL2, KLC2, KLHL10, KLHL33, LDAF1, LDB2, LILRA2, LILRA6, LRP1, MAGEA8, MAGI3, MAP1A, MAP2K2, MCC, MCM2, MEPE, METTL25B, MFSD1, MFSD2A, MINDY2, MMP2, MROH5, MRPS2, MTFP1, MTMR14, MUC16, MUC17, MUC4, MYADM, MYH11, MYO1F, MYOM3, NAALADL1, NACAD, NAV2, NBPF1, NIBAN1, NLRC4, NMRAL1, NPPA, NT5DC2, NUP210, NUP62, OAZ1, OBSCN, OR1G1, OXLD1, PCDH8, PCDHA6, PCLO, PDE9A, PGM1, PIK3R2, PITPNM3, PKD1, PLPPR3, POGZ, POM121, PPP4R3B, PRAMEF4, PRMT8, PRNP, PRSS27, PTPN14, PTPRF, QRFP, RADX, RBMXL3, RBSN, RGSL1, RITA1, RNH1, RTL3, SCAF11, SEMA5A, SH2D7, SH3BP5, SLC16A5, SLC25A23, SLC25A3, SLC35E2B, SLC7A8, SLC9A4, SLIT3, SMC1A, SMPD4, SP140, SPATA31C1, SPATA31G1, SRPX2, STX1A, SVIL, SYNE1, TAF6L, TAF7, TBC1D15, TDRD6, TFDP2, TLR9, TM9SF1, TPSD1, TRIB1, TRPM8, TTC31, TTN, UBB, UBQLN3, UNC79, USP19, USP33, UTP18, VXN, ZBTB46, ZFHX3, ZNF622, ZRANB3
Column: 41598_2023_46466_MOESM2_ESM.xlsx-P05-Gene_refGene
Caption: the median was 260 (SNV: 184, INDEL: 6; Fig. 1A, Supplementary Tables S1 and **S2**)  Supplementary Information 2

Genes (222): ABHD11, ACACA, ACTN2, ADAM17, ANKRD36C, ANKS1A, AP5Z1, APOB, APOL1, APPL2, ARRDC3, ATM, ATP2C1, ATP8A1, BCL2L10, BCO2, BRINP1, CASP8AP2, CCDC40, CDC42BPB, CEP170, CFAP65, CHRM4, CHST7, CLDN11, CLMN, CNTD1, CNTN5, CNTNAP4, CNTNAP5, CPEB1, CPLX3, CREB3, CTC1, CYP2B6, DMD, DNAH1, DNAH3, DNAJC16, DNAJC6, DRD1, EBLN2, EDEM1, EEF1G, EHMT1, ELFN2, ELN, EMC2, EMC9, ENPEP, ERBB4, ESPL1, FAH, FAR2, FCAMR, FCHSD1, FKTN, FLOT2, FXR1, GABRB3, GCN1, GMIP, GRHL1, GRIA4, GRWD1, HAP1, HEXIM2, HINT1, HLCS, HOMER3, HRAS, IFNA14, IGSF9, IKBKE, IL2RB, IL36A, INTS1, INTS10, INTU, IRS4, ITPRID1, JAKMIP2, JARID2, KANSL3, KAT6B, KAT8, KCNJ9, KEAP1, KIF23, KIFC3, KLHDC10, KPLCE, KPNA2, LGI4, LRP1B, LRP2, MAG, MAN2A2, MAST4, MED30, MFSD6L, MGA, MIGA2, MPP4, MRGPRX1, MTHFR, MYCBP2, MYH11, NADK2, NALF2, NCOR1, NEDD4, NEDD9, NFASC, NGFR, NIBAN2, NLRP9, NPIPB15, NRAP, NT5E, NTN5, NYNRIN, OPRD1, OR1L8, OR5AN1, OR8D2, PDCD11, PDE11A, PDE4DIP, PDPK1, PGD, PHKG1, POLR3B, PPFIA2, PPIP5K2, PRAMEF2, PRB3, PRDM4, PRKCSH, PRR36, PTPRF, PTPRR, RAI1, RBM44, RELN, RESF1, RHBDD3, RNF213, RRP8, RRP9, RSPH6A, RTTN, RUSC1, RYR2, RYR3, SART1, SEC24B, SEC31B, SEMA6D, SENP7, SEZ6L2, SF3B3, SGK1, SH3TC2, SIPA1L1, SLC12A1, SLC1A7, SLC26A4, SLC36A4, SLC45A2, SLC4A10, SLC4A3, SLC7A8, SLIT3, SLITRK1, SNX14, SNX29, SORCS3, SORL1, SPHKAP, SS18L2, SSH2, STIM1, STK11IP, SUN1, SUPT6H, SZT2, TANK, TCHH, TENM3, TG, THAP9, TMEM26, TMEM41B, TNKS2, TP53I13, TREH, TSHZ2, TTN, UBE2Q2, UBR4, URGCP, USP24, USP27X, ZBED8, ZBTB49, ZDBF2, ZG16B, ZHX3, ZNF143, ZNF221, ZNF225, ZNF343, ZNF416, ZNF503, ZNF526, ZNF555, ZNF607, ZNF691, ZNF728, ZNF841, ZSCAN5A
Column: 41598_2023_46466_MOESM2_ESM.xlsx-P06-Gene_refGene
Caption: the median was 260 (SNV: 184, INDEL: 6; Fig. 1A, Supplementary Tables S1 and **S2**)  Supplementary Information 2

Genes (410): ABCA12, ABT1, ACADVL, ACKR5, ACTN1, ADAM33, ADAMTS6, ADCY2, ADCY4, ADGRV1, ADNP, AFF4, AGAP6, AKAP11, AKAP6, ALMS1, AMOT, ANK3, ANKRD27, ANKRD34C, ANKRD36C, ANO3, AP4M1, AREL1, ARHGAP23, ARHGEF37, ARHGEF40, ARMH1, ASB16, ATP13A3, ATP2A3, ATP8A1, B3GNT9, BAZ2A, BEND3, BEST3, BHLHE41, BICRAL, BIN3, BLTP3A, BPI, BSN, BTBD16, BTBD9, C1orf226, CA4, CACNA1E, CACNA1H, CACNA2D2, CACNB1, CCDC136, CCDC180, CCDC190, CCDC22, CCDC40, CCDC87, CCDC88C, CCT5, CDC42BPA, CDC42BPG, CDC7, CDC73, CDH23, CDH7, CDK5R1, CEMIP2, CENPT, CERS5, CFAP410, CHD6, CHD9, CHDH, CHRD, CHST10, CIAPIN1, CIART, CLCN6, CLEC16A, CLIP1, CLIP2, CLIP4, CLSTN2, COL17A1, COL4A6, COL6A5, COPA, CORO1C, CPA4, CPNE9, CR1, CR1L, CRB1, CUBN, CYP2A13, DAG1, DHRS11, DHX30, DHX9, DLG5, DNAH1, DNAH3, DNAJC13, DNASE1L3, DOCK2, DRICH1, DUOX2, DYM, DZIP3, EAF1, EFNB3, EHD3, EIF4G1, ELMO1, ELMOD3, EMID1, ENAM, ENO2, ENO3, EPC1, EPHB3, EPPK1, ERGIC3, ESRRA, ETFDH, ETHE1, EXD3, FADS2, FAM20A, FARP1, FBLIM1, FBLN1, FBXO10, FBXW8, FGG, FILIP1L, FLRT3, FN1, FSIP2, GABRA6, GAS2L2, GCNT4, GFI1B, GGT1, GLT1D1, GPAM, GPATCH4, GPC3, GPI, GRB10, GRK1, HECTD4, HK3, HMCN1, HMCN2, HNF4A, HOXC4, HSD3B7, IFIT2, IFNA7, IGSF3, IHO1, IQGAP1, ITGA3, ITGA4, ITGA6, ITGAX, ITIH1, ITPR1, ITPR3, KCNH8, KCNJ10, KCNS2, KDF1, KHSRP, KIF21A, KIRREL1, KLF15, KMT2B, KMT2D, KNTC1, KPRP, KRI1, KRT23, KRT76, KRT79, KRTAP19-1, LDLRAP1, LETM2, LMNTD2, LMO3, LMOD3, LONRF3, LOXHD1, LRP1, LRP2, LRRC45, LYVE1, MACROD2, MAGED2, MAGI3, MAP1A, MAP1B, MCAM, MCM4, MED12L, MED18, MED23, MEF2C, MGAT5, MICAL3, MIP, MLX, MRC2, MRPL46, MRTFA, MSS51, MTCL3, MUC16, MUC2, MYH10, MYO5B, NADSYN1, NBEA, NCAM1, NDC80, NEB, NEK9, NELFB, NHLRC3, NOBOX, NOS1, NOS1AP, NOTCH2, NPHP3, NPHP4, NPSR1, NUDT6, NUGGC, OBI1, OBSCN, ODAD2, OMA1, OR2A5, OR2T33, OR4K15, OR4X1, OR52W1, OSTF1, PAPPA2, PARD3, PARD6G, PCDHA3, PCDHB8, PCDHGA1, PCIF1, PDE11A, PDP1, PDZRN3, PGC, PGD, PIGO, PIK3AP1, PKD1L2, PKDREJ, PKP4, PLCE1, PLCG1, PLXNA4, PLXNB3, PLXND1, POMGNT1, PPFIA2, PPFIA4, PPFIBP2, PPP1R37, PRL, PRRC2C, PTPN23, PTPRH, QRICH2, RAB19, RAE1, RAI14, RAMP1, RAPGEF3, RBAK, RD3, RDH11, REG3A, RELN, RFX5, RHEBL1, RIC8B, RNASE11, RNASEH1, RNF17, RNPEP, ROCK2, RPS6KC1, RRP12, S100A14, SALL2, SASH1, SCNN1G, SEC23B, SELENON, SEPTIN11, SETD1B, SGSM2, SHC1, SHMT2, SHPRH, SIGLEC5, SLC12A3, SLC27A1, SLC27A5, SLC30A3, SLC3A2, SLC4A3, SLC4A8, SLC52A3, SLC6A16, SLC6A18, SLC6A19, SLC7A5, SMG5, SMG8, SMNDC1, SNRNP200, SP1, SPEN, SPSB4, SRRM4, STAG2, STK36, STON2, STRADA, SUN5, SV2C, SVEP1, SYBU, SYNE1, SYNPO, TAB2, TACC1, TBC1D10A, TBC1D31, TBC1D8, TBC1D9B, TBX2, TBX4, TCTN3, TESK2, TEX29, TGM2, TIAM1, TLN2, TMEM120B, TMEM128, TMEM132A, TMEM132C, TMEM200C, TMEM44, TMEM63A, TMEM63C, TMX3, TNFRSF8, TNIK, TNPO2, TNS1, TRPC1, TRPM1, TRPM4, TRPV2, TTL, TTLL6, TTN, UBR2, UGT1A9, UHRF1, ULK2, USB1, USF3, USP20, USP47, UTRN, VGLL2, VWA3B, WDR20, WIF1, XIRP2, YBX1, ZBTB32, ZC3HAV1, ZDHHC9, ZFHX3, ZFYVE1, ZHX3, ZNF100, ZNF107, ZNF257, ZNF3, ZNF304, ZNF444, ZNF513, ZNF529, ZNF572, ZNF880, ZNF99, ZSWIM5
Column: 41598_2023_46466_MOESM2_ESM.xlsx-P07-Gene_refGene
Caption: the median was 260 (SNV: 184, INDEL: 6; Fig. 1A, Supplementary Tables S1 and **S2**)  Supplementary Information 2

Genes (107): A2M, ADAMTS8, AKAP8L, ANKRD36, ANKRD36C, ARHGAP20, ARID1A, ARL4C, ATP4A, BCL2L10, BMP3, C1orf87, CCDC51, CDH12, CDH16, CDK13, CEACAM21, CEP295, CHRNA4, CHST14, COL5A1, CPZ, CROT, CYP2A13, CYP2B6, DLL1, DLX4, DMP1, DNHD1, DOCK1, DRC5, ERBB2, FADS6, FAT4, FHOD3, FIGNL1, FMN2, FOXJ1, FRMPD1, GAB1, GBP1, GFOD1, H2BC17, HDLBP, IGFN1, IGLL1, INSM1, INTS6, ITIH1, KANSL3, KEAP1, KLHL31, KRTAP9-7, LIPA, LIPK, LRRC3C, MAP1B, MAP6, MAPK12, MAPK8IP3, MAST4, MUC16, NCAM1, NCOA5, NR4A1, OPN1SW, PPHLN1, PPP1R12C, PRDM9, PSEN1, PTPRM, PTPRN2, RAD54L, RIPOR3, RNF213, ROR2, RTN2, RXFP1, RYR2, SERPINA9, SHPRH, SLC1A7, SLC25A39, SLC25A5, SLC3A1, SLITRK3, SRMS, SULT1A2, TAOK1, TDRD5, TLCD2, TNFRSF14, TOP2A, TRPV1, TSPOAP1, TTN, VCL, VCX, WDR90, WDR91, WNT10B, ZDBF2, ZG16B, ZMYND10, ZNF536, ZNF646, ZSWIM9
Column: 41598_2023_46466_MOESM2_ESM.xlsx-P08-Gene_refGene
Caption: the median was 260 (SNV: 184, INDEL: 6; Fig. 1A, Supplementary Tables S1 and **S2**)  Supplementary Information 2

Genes (48): ACACA, ACTL9, ACVRL1, ADGRG4, ALPP, ARHGEF12, ARHGEF28, ATAD3A, BTN2A1, CCKBR, CDK5R1, CHRNB3, CWH43, CXCR2, CYB5R4, DCAF8L2, DICER1, DST, DUSP7, EPHB4, FLG, GCN1, GNAO1, HIVEP1, JAGN1, KCNB1, KDM3B, KRTAP9-4, LAMA3, LRFN3, MRPS34, MYO7A, NEXMIF, NOD2, NOTCH3, P2RY1, POMGNT2, PPP1R13B, PPRC1, PRKAR1A, PVRIG, SACK1H, TGM6, TIE1, TNFRSF10D, VSIG4, ZFTRAF1, ZXDA
Column: 41598_2023_46466_MOESM2_ESM.xlsx-P09-Gene_refGene
Caption: the median was 260 (SNV: 184, INDEL: 6; Fig. 1A, Supplementary Tables S1 and **S2**)  Supplementary Information 2

Genes (589): ABCA4, ABCC8, ABHD16B, ABO, ACAD10, ACADS, ADAM11, ADAMTS2, ADAMTSL1, ADARB2, ADCY2, ADD3, ADGRB2, ADGRD1, ADORA2A, ADPRS, AEBP1, AHNAK2, AHR, ALDH1B1, ALX1, AMOTL1, ANAPC11, ANG, ANKRD34C, ANTXR1, ANXA6, AP2A1, AP3B2, AP3D1, AP5B1, APBB1, APEX2, AQP1, AQR, ARAP3, ARHGAP28, ARHGAP30, ARHGAP45, ARHGEF26, ARHGEF33, ARID1B, ARL6IP4, ARMC9, ASH1L, ASTN1, ATF7IP, ATG7, ATIC, ATP13A2, ATP1A4, ATP1B1, ATP2B3, ATP4A, ATP6V0C, ATXN2, B3GAT1, BCKDK, BCL9L, BECN2, BORA, BRWD1, BSDC1, BTAF1, BTBD7, BUB1B, C1orf159, C21orf58, CACNA1C, CACTIN, CARD9, CARM1, CARMIL2, CASC3, CBX4, CC2D1A, CCDC102A, CCDC88C, CDC27, CDH15, CDH23, CDHR2, CDK11B, CELSR1, CELSR3, CH25H, CHD1L, CHD8, CHMP1A, CHMP4B, CHPF2, CIAO3, CIC, CIT, CKAP5, CLK3, CLN8, CLSTN1, CNGB1, CNPY3, COG4, COL2A1, COL4A4, CORO1A, COX10, CPAMD8, CPNE5, CRIM1, CRLF1, CRMP1, CRYBG3, CSMD2, CSMD3, CTIF, CTNS, CTSA, CUL1, CYFIP1, CYP11B2, CYP2E1, CYTH3, DAG1, DBR1, DCHS1, DCUN1D2, DDX19B, DDX31, DDX39A, DDX56, DEFB118, DENND4B, DENND5B, DFFB, DLAT, DLD, DLK2, DNAH1, DNAH10, DNAH14, DNAH2, DNAJB5, DNHD1, DNM1, DNMT3A, DOCK3, DOT1L, DRC4, DSP, DTNB, DYNC1H1, EDDM3B, EEF2, EGFR, ELAPOR2, EMILIN1, ENPP6, ENTREP3, EPHB1, EPHB3, EPHB6, EPN2, ERBB3, ERGIC1, EXD3, EXOC6B, EXOSC10, EYA2, FAM170A, FAM171B, FAM219A, FAM24A, FANCD2OS, FAR2, FASN, FAT4, FBN3, FBXL12, FBXO34, FCGBP, FDFT1, FGD5, FGF18, FHDC1, FLG2, FLOT2, FLT4, FNBP4, FNDC3B, FOCAD, FOXP2, FPGS, FRAS1, FSCB, FTSJ3, FURIN, FUT2, GAA, GABRB3, GAK, GALNT15, GAP43, GAREM2, GART, GCM2, GCN1, GCNT2, GDF9, GGA1, GINS4, GLI2, GNAZ, GNB3, GPM6A, GPR68, GRAMD1B, GRAMD2A, GRHPR, GTF3C1, GTSF1, GUCY2C, GYS1, H6PD, HAPLN4, HECTD4, HELZ2, HHIP, HIVEP2, HMCN2, HRH1, HRH2, HSPH1, HTT, IFNLR1, IFT140, IGFN1, IL12RB2, IL1RAP, IL21R, IL36A, ING3, INHBE, INPP4A, INSYN1, INTS1, INTS11, INTS3, IQSEC1, ITGA2B, ITGB4, ITPR3, JADE1, JAK1, JAKMIP3, KCNE5, KCNK6, KCNN1, KCNN3, KCNS3, KCTD16, KIAA0513, KIF17, KIF26B, KIF7, KLHL25, KLHL32, KLHL34, KLK13, KMT2B, KRIT1, KRT32, KRT35, KRT7, KRT74, KRT83, KRTAP3-3, KSR1, KSR2, L3MBTL1, LAMC1, LAMP1, LARP1, LATS2, LCN8, LIPE, LMOD1, LOXL3, LRRC1, LRRC14, LRRC15, LRRC3C, LRRC8E, LRRD1, LRRFIP2, LUZP1, LZTS2, MAF, MAGI3, MAN1B1, MAP1S, MAP2K2, MAP2K7, MAP3K12, MAP3K6, MAP4K1, MAPKBP1, MCF2L, MCM2, MFSD2A, MFSD2B, MGAT3, MICAL1, MICAL3, MKI67, MLC1, MLX, MMP28, MORN5, MPP2, MPRIP, MROH2A, MRPL50, MRPL58, MTCH1, MTMR10, MTSS2, MTUS1, MUC16, MUC17, MUC19, MUC2, MUC5B, MUS81, MYCBP2, MYF5, MYO18A, MYO1C, MYO1F, NABP2, NACA, NADSYN1, NAXD, NBPF3, NCAPH, NCOA7, NEGR1, NHSL1, NIBAN2, NISCH, NLRC5, NLRP5, NOC3L, NOS1, NPEPPS, NPIPB5, NR1H2, NR1H4, NR2F2, NRAS, NUDT6, NUTM2F, NXF1, NYAP2, OPLAH, OPN1SW, OPRD1, OR2V1, OR4A5, OR52B2, ORAI1, OSBP2, OTC, OXER1, P2RX7, PAPPA, PCDHA4, PCYOX1, PDE2A, PDE3A, PDE4DIP, PDZD2, PER3, PEX14, PFAS, PHF21A, PHKA2, PHLPP1, PIAS4, PICK1, PIGO, PIK3R5, PIP5K1A, PKP3, PKP4, PLA2G4E, PLCB3, PLCG1, PLEC, PLEKHF1, PLPPR2, PLPPR3, PMFBP1, PNPLA5, PNPLA6, PNPLA7, PODXL2, POLG, PPL, PPM1K, PPP1R37, PPP1R9B, PPP5C, PRB2, PRDM9, PREX2, PRKAR1A, PROC, PROK1, PRPF19, PRPF8, PRR32, PRRC2C, PRSS48, PRTG, PSMD11, PTEN, PTPRS, PUF60, PXDN, R3HCC1, RAD50, RAD51, RANBP9, RAPGEF1, RDH8, RFC2, RIMOC1, RRAS, RSBN1, RTTN, RUNDC3A, RUVBL2, RYR1, SALL2, SAMD8, SAR1A, SASH1, SAXO2, SCN5A, SCNN1A, SCUBE2, SDK1, SEC16A, SEMA3F, SERPINE1, SERPINF1, SEZ6L2, SF3B2, SHROOM3, SIGMAR1, SIK3, SIPA1L2, SLC12A5, SLC12A9, SLC1A2, SLC25A10, SLC25A25, SLC27A5, SLC2A11, SLC4A5, SLC6A11, SMARCA2, SMARCC1, SMC1A, SNX21, SNX33, SOCS6, SOX10, SPATA13, SPINDOC, SPO11, SPOCK2, SPOUT1, SPR, SPTB, SPTBN1, SRC, SRGAP1, SSH1, STC1, STEAP3, STK25, STXBP1, SULT2B1, SUN1, SV2A, SVEP1, SYNE2, SYNJ2, TANC1, TBC1D8, TEKTIP1, TENM2, TENM4, TET1, TET2, TFDP1, TGFA, THBS4, THSD4, TIAM1, TIAM2, TM9SF1, TMEFF2, TMEM169, TMEM39A, TMPRSS4, TMPRSS7, TNPO3, TNS1, TP53BP1, TPCN2, TPTE, TRAF2, TRIM29, TRIM32, TRIML1, TRIO, TRIP12, TRPM5, TSC2, TSPEAR, TSPYL2, TTC22, TUBA1A, TUBA1B, TYK2, UBA7, UBE3A, UCP3, UNC13A, URB1, USE1, USP4, VILL, VPS13D, VPS53, WASHC2C, WBP1, WDR7, WDR75, WDR90, WHRN, WNK4, WNT5A, WRAP53, WSCD2, XPO6, XRRA1, YME1L1, YY1AP1, ZAN, ZBED6, ZC3H4, ZFP36L2, ZFYVE9, ZMYND8, ZNF135, ZNF169, ZNF205, ZNF215, ZNF264, ZNF28, ZNF329, ZNF358, ZNF362, ZNF408, ZNF469, ZNF512B, ZNF513, ZNF521, ZNF530, ZNF536, ZNF587B, ZNF615, ZNF703, ZNF749, ZNF783, ZNF853, ZP1
Column: 41598_2023_46466_MOESM2_ESM.xlsx-P10-Gene_refGene
Caption: the median was 260 (SNV: 184, INDEL: 6; Fig. 1A, Supplementary Tables S1 and **S2**)  Supplementary Information 2

Genes (306): AASDHPPT, ABCA4, ACKR5, ACR, ADCY10, ADGRG1, ADISSP, AGO1, AHNAK2, AHSP, ALDH18A1, ALDOA, ALKBH7, AMN, APC2, APOL6, ARHGAP35, ARHGEF19, ARHGEF7, ASAP2, ASPSCR1, ATE1, ATXN7, BAZ2A, BCORL1, BOD1L1, BTG1, BUD31, C19orf67, C1S, C1orf167, C6orf52, CABCOCO1, CACTIN, CAMKV, CAMTA1, CARMIL2, CCDC102A, CCDC124, CCDC14, CD320, CDC42BPG, CDCA2, CEP128, CFP, CHRNA10, CLASP1, CLDN7, CLN6, CLSTN2, CLUH, CNN2, COL12A1, COL6A5, CPB1, CPNE1, CPSF2, CRLF1, CRMP1, CRTAC1, CRY2, CRYBG3, CTC1, CTNS, CYP4F3, D2HGDH, DAGLA, DCHS1, DEFB132, DENND5A, DEPDC5, DIRAS2, DLEC1, DMRT3, DMRTC2, DNAAF1, DNAJC13, DNAJC30, DNMBP, DPCD, DPH1, DTL, DTX3L, EHBP1L1, ELF1, EMC7, EPPK1, ERBB3, ERCC6L, ERN2, ESPN, EXOSC9, EZHIP, FAM184B, FAM81B, FLG, FLT4, FREM1, FSTL4, FZD10, GBGT1, GCDH, GJD3, GMDS, GMPPB, GPHN, GPR27, GPR75, GPRC5D, GRIN2C, GRIN2D, GTF2IRD1, GTF3C2, HGF, HIPK4, HOMEZ, HOXA3, HOXD1, HRNR, HS3ST1, HTR2A, HTR3A, IFFO2, IGSF22, IL24, IRAG2, ITGAD, ITGB3, KCNJ11, KCNJ6, KDM2B, KDM6B, KHNYN, KIF1A, KIF1B, KIFAP3, KIFC2, KLF17, KLHL33, KLHL40, KRTAP10-6, LAMB1, LARGE1, LENG9, LIG1, LILRB2, LMTK1, LRIT3, LRP4, MAGEA1, MAGEA3, MAML1, MAML3, MAP2K2, MBD5, MBNL3, MCM2, MCM3AP, MEIOSIN, MFSD1, MFSD6, MINDY2, MROH5, MRPL50, MTFP1, MTMR14, MUC12, MUC16, MUC19, MUC3A, MUSK, MYH11, MYLK, MYO15A, MYO19, MYO5B, NCOR2, NPHP1, NUP214, NUP62, OR10V1, OR1G1, OR1I1, OR1N1, OR2AG2, OR2T3, OR2T35, OR51Q1, OR51T1, OSTN, OTUD7B, PARP14, PCDH8, PCDHA1, PCDHA6, PCDHA8, PCNX1, PELP1, PGAP2, PHF20, PHIP, PKD1L3, PKP3, PLCH2, PLEKHH1, POM121C, PPP2R5E, PRKAR1B, PRMT8, PTBP1, PTPRF, PTPRJ, PTPRT, RAB11FIP5, RAP1GDS1, RASGRF1, RASGRP2, RGSL1, RIBC2, RIGI, RITA1, RLIM, RNF123, RNH1, RPAP1, RPS2, RYR1, SCN4A, SEMA5B, SERPINA9, SERPINF2, SLC17A7, SLC1A1, SLC27A3, SLC28A2, SLC35G6, SLC38A10, SLC41A1, SLC49A4, SLC61A1, SLC9A4, SMCHD1, SNAPC2, SOCS1, SORCS2, SORL1, SPATA31C1, SPIN2A, SPIRE2, SPNS1, SPOUT1, SSC5D, STAB1, STAC2, STAP2, STC1, SUPT5H, SYBU, SYNE4, TBCEL, TDRD6, TGS1, THOC6, TK1, TMC6, TMEM131L, TMEM132D, TNFRSF13B, TOP3B, TRAK1, TREX2, TRIM3, TRIM65, TRIOBP, TRPM2, TSNAX, TSPAN4, TUBA3C, TUBA4A, TUBB4A, TUBB6, UPF3A, URI1, USP19, USP20, VASH1, VPS41, VXN, WBP1L, WFDC1, WNT11, WSB2, WWP2, XDH, ZBED4, ZBTB10, ZFHX3, ZFYVE26, ZKSCAN7, ZMYM6, ZNF407, ZNF440, ZNF493, ZNF500, ZNF547, ZNF554
Column: 41598_2023_46466_MOESM2_ESM.xlsx-P11-Gene_refGene
Caption: the median was 260 (SNV: 184, INDEL: 6; Fig. 1A, Supplementary Tables S1 and **S2**)  Supplementary Information 2

Paper: PMC10628257 (part 1 of 2)
